Source: Rummagene, which extracts columns of genes from supplementary tables. Genes are given as human symbols even where the study used another organism, and not in the table's order.

Genes (11): MYC, VDAC2, MYBL2, GPX1, GADD45B, PGK1, BGN, FAP, ATP5F1E, INHBA, UBB
Column: ott-8-3817.nxml--Gene
Caption: were designed as previously described.20 The primer and probe sequences used are presented in **Table 1**  Sequences of TaqMan probes and PCR primersATP5EBGNMYCFAPGADD45BGPX1INHBAMK167MYBL2PGK1UBBVDAC2

Paper: PMC4689269
